Paper: PMC5943185
Source: Rummagene, which extracts columns of genes from supplementary tables. Genes are given as human symbols even where the study used another organism, and not in the table's order.

Column: v1.xml-Table_3-Gene
Genes (8): ADM CHGA CHGB NPY PCSK1N PENK SCG2 SCG5
